Paper: PMC9790682
Gene lists read by software from the paper's tables and supplementary files (Rummagene). Names were converted to human gene symbols, whatever the organism studied; row order is not kept.

Column: JLB-112-679.nxml--Unnamed_0
Caption: To explore the difference in response associated with the **2**  Different responses from endotoxin‐induced M‐MDSC‐like and normal monocytes compared with controlAnalytesCXCL5CXCL6HGFIL‐1αLILRB4TGF‐αuPAVEGFACCL8CXCL10IL‐12p40LIFCCL20CCL3CCL7CXCL1IL‐6IL‐8OSMCCL2CCL4IL‐10TNF
Genes (16): HGF, CCL3, CCL8, LILRB4, CCL4, TNF, VEGFA, CXCL10, CXCL1, CCL7, CXCL6, OSM, CXCL5, LIF, CCL2, CCL20
